Paper: PMC9214656
Gene lists read by software from the paper's tables and supplementary files (Rummagene). Names were converted to human gene symbols, whatever the organism studied; row order is not kept.

Column: DataSheet1.xlsx-Supplementary_Table_S1-Supplementary_Table_S1_807_oxidative_stress_genes
Caption: Click here for additional data file
Genes (803): SESN1 FASLG HSPA1A GPX2 STK4 FMR1 ETFA EIF2AK4 MLYCD ACADS MRPS7 HDAC2 PLA2G7 LMNA KCNH2 TNF MTHFR CCL11 IGF2BP1 DECR1 FKBP4 FAM120A MICB ASL CRAT HADHA SLC18A3 PRDX2 VCAM1 ACO1 IGF1 TJP1 ATF3 EPHX1 NLRP3 PRDX6 NFS1 TLR2 NCF2 NDUFS6 XDH KCNMA1 CNR1 DDX3X OGG1 BCKDHB MTOR RPS6KA4 LBR HTR2A CYP3A4 GGT1 PRDX3 JUNB CYP11B2 HBB MYC F5 GSK3B ADRB2 EIF2AK2 KCNJ5 IGF1R MTR MTFMT TRPV1 HSPD1 APOE PIK3CG KCNJ2 OGDH VARS1 VEGFA AGT ATP5F1E DYRK3 NQO1 SNTA1 TARDBP NOL3 NGF ACADVL EPX TLR4 REST FMO1 CYB5R3 QRICH1 CAV3 GAL HTRA2 S100A8 COX4I1 CASP8 RAC2 CYP2B6 NOD2 ALDH3A1 GLUD1 SLC25A20 ACTB IL4 PTGIS MAP2K3 SLC8A1 CLEC4A MAP2K7 CYP2D6 GPX1 GDF15 ISCU PDIA2 MT-ND2 TNFRSF1B PLA2G6 CALM2 HRH2 PTGS2 BMP2 SLC25A4 PLA2G2A IL18 UGT1A1 CYCS SMPD1 GLRX MAPK13 CYP2J2 SOD1 MAPK14 MSRB1 NDUFS2 TIMP1 OXT CYP11A1 UCP3 EIF2B5 SESN2 SQSTM1 ALKBH1 GPX7 ATF4 MDH2 XRCC1 CASP3 DSP ABCB1 NFE2L2 CASQ2 SLC6A4 PTK2B EGFR BCL2 GSTZ1 CHUK UCP2 DLAT IFNG TGFB1 DYNLL1 ANXA5 DNM1L POLG CYP27A1 EDNRA FOXO1 NR3C1 BAK1 FMO4 MYLK MAOB GBA1 GRIN1 MRPS34 REN SUOX SP1 KNG1 VDAC1 PRKCZ EARS2 AOX1 NDUFS1 MMP1 CYP24A1 GSTM1 HYOU1 FKBP5 SDHA MRPL3 ATR NDUFA9 PRDX1 CD44 APOA1 CAMK2G CUL3 CHEK1 MAP2K4 CYP19A1 NUDT1 EP300 CREBBP PRKAB1 TRPA1 VARS2 HMGCR FDXR ATP2A2 PC LOX MIPEP CP MT-ATP6 ODC1 SMAD3 CCND1 PRKCA AGER DBH SCARA3 PINK1 NPPA IRS1 SOD3 MAP3K7 FLT1 SGCB NDUFA6 SLC1A3 GLUL F3 MT-ND5 EPHX2 ETFB CBS CRYAA ACOX1 MAPKAPK2 GLRX2 MT-ND1 TXNRD1 ALDH3A2 ABCC1 HSPA9 SDHC JAK2 BDKRB2 UBE3A EME2 SCD FMO3 AKAP9 PON2 MRPS23 TNFSF10 EEF1A1 ATF2 MYH7 PRKN CSF1 GFM2 AKR1C1 PRKAA1 RPS6KA5 COMT TSFM PPP3CA ADRB1 PIK3CA VIP MSRB3 ARG1 HSP90B1 FANCD2 ASS1 NOX4 ALDH1A1 MAPK3 ADH5 MMP9 FARS2 XBP1 UCN CXCR4 PDE5A BRCA1 HDAC1 CAMK2A MIF COX5A FXN BLVRB CAT BMP6 HADHB ITGB1 ADCYAP1 NGB PXN CPOX MSRB2 CREB1 CTSB TAC1 GSR MT-ND3 CYP1A1 HSD17B4 ITPR1 GTPBP3 QRSL1 SPR HSF1 CALM3 SDHD TRPV4 INSR UQCRFS1 ERCC6 HRAS TYR AGRN AKR1A1 ESR1 TP53INP1 MSRA OLR1 CDKN2A AGTR1 EIF4G1 OSER1 S100B SELE NDUFB9 PKP2 TPH1 PRKCD SMAD4 CD69 PLA2G4A PIK3R1 CFTR FTL TG F8 PCNA LYRM4 GCDH POR CCL4 PARK7 ACHE ELN HMOX2 TXNRD2 EIF2AK1 ATP1A3 PARG SIRT3 DAPK1 C2orf69 HMOX1 CYP3A5 ALOX12 PTGS1 CACNA1S DDIT3 CXCL8 NDUFV2 MANF TXN2 CPT1A IL2 GJA1 LPO ERO1A GCLC NFKB1 SDHB TPO BAX TERT CYBA ADM KEAP1 FAAH EIF2AK3 CYP1B1 PGD SHC1 NPY GSTP1 PON1 PLCG2 PNKP P4HB VIM SLC22A5 SCN4B MAPK1 TRPM3 ADPRS CALR GSTM3 MAP2K2 POMC TMEM161A ABCA1 TIMM22 TREM2 PRL HSPA1B ATP5MK ACTA1 CYP2C19 SRC NFE2L1 MMP3 CDKN1B MAP2K1 IKBKB CYP4F2 HSPA4 NOS2 AKT1 ADRB3 FN1 NDUFS7 BRCA2 KCNQ1 TARS2 PRODH PLAT MAOA GSTA4 CYP2C8 GATC DAXX HBG2 TH PDLIM4 PRKG1 S100A9 TP53 GSTA1 ELAC2 PRKAA2 MSR1 HSP90AB1 IDO1 MTRFR EDN1 IL1RN CACNA1C PECAM1 MT-CYB ERCC8 MRPS16 OSGIN2 H6PD STK25 DNMT1 CPT2 CRH RAD51 VCP DDAH2 CALCA CASP9 MAPK8 CHAT DDAH1 SLC25A1 PTCD3 CYGB CXCL1 MIEF2 CRYAB CPT1B SCP2 MMP2 MT-CO1 CCL2 PLG G6PD PPOX IL13 IL10 LEP NCF1 RELA HSPA8 CYC1 DLD NOSTRIN ZFP36 CD36 ALB ITGAM APOB TRMT10C PRKCG DUSP1 MICOS13 MAPK9 BCHE RORA VHL OSGIN1 SLC4A1 MAP2K6 NDUFV1 CALM1 MAPKAP1 SFXN4 C1QBP RYR2 PRDX4 INS CARS2 GPX3 COA8 GCH1 IKBKG CTSD PLAU MAPKAPK3 GSTO1 HADH SDHAF1 TXN MB EPRS1 CASP4 EGR1 PRKCB SERPINA1 ADH7 ALOX15 ELAVL1 PSEN1 CD40 MAPK11 KRIT1 POLR1C NOS1AP ADCY5 FASTKD2 ABCD1 BCL2L11 GAPDH OPRM1 NFKBIA MPO TRPM2 CEBPB FGF2 PARP1 KCNE1 C9orf72 HIF1A NDUFC2 F2 HERPUD1 GLO1 NPPB CTNNB1 ARG2 RARA GHRL CCL5 IL1B MT-CO2 HMGB1 AARS2 CDKN3 SCARB1 PRKD2 APP SNCA ATF6 MAPT VWF CASP7 SERPINE1 OXTR PPARA PNPT1 ACADL ALPP RAC1 STIP1 MUC1 MRPS14 CCL3 ATP5F1A AOC3 EIF2S1 NDUFS3 RAF1 GPT HFE NOSIP NTHL1 TRAF2 LTF MT-CO3 CRHR1 SETD2 ETFDH MUTYH G3BP1 DRD2 ACE SPP1 AIFM1 SYK MRPL12 STK24 BAD HSPA5 GSS GATB TTN SLC17A5 JUN TXNIP PRNP TPD52 CRHR2 SCN4A HTT CDK2 PRKD1 CREB3 FTO NR3C2 GFM1 ACP1 SIGMAR1 GFER TIA1 MRPS28 TLR9 CRP KLF2 SGK1 PPIA BDNF EHHADH APEX1 BCL2L1 FOS GSTM2 AHSP NOX1 NOTCH3 NOS1 HSD17B10 ATM DMD MAPK10 MAP3K5 PTS MAPK12 TSPO CYP1A2 SERPINF1 SIRT2 RPA1 FAS CYBB PPARGC1A ICAM1 SELENON RCAN1 LONP1 ADIPOQ DUSP19 APOH ELANE DUOX2 DHCR24 PDHA1 SCN5A NOS3 HSPB1 IL6 STAT3 PPARD NEIL1 ALDH2 GADD45A LIAS CYP17A1 SLC2A1 NR2C2 PTPN1 NOA1 CYP2E1 NDUFS4 OXR1 RPS27A LDHA SLC2A4 OXSR1 ACAD9 SST KDR STUB1 EGF NOTCH1 MTO1 CLU CASP2 EPO ABL1 CAV1 TGFB2 FOXO3 IL1A H2AX ALOX5 THBS1 PTPN11 CYP2A6 ACADM THBD CASP1 MTRR HBA1 TRDN STAT1 LRRK2 E2F1 CDKN1A YARS2 NDRG1 SNAP25 MAPK8IP1 ANK2 MT-ND4 PPP1R15A CAPN3 PPARG EIF4E GSTT1 PPIF GPX4 AKR1B1 RHOA ECHS1 ALDH9A1 ZFAND1 NRF1 FMO2 HP UCP1 ALAD IL1R1 MDM2 SOD2 AKR1C3 GLA DSPP MRPS22 KRAS HSP90AA1 TUFM ERN1 RYR1 KCNE2 RB1 PRDX5 TNFRSF1A MRPL44 PTEN SRXN1 TF PTK2 MRPS2 CHKA SELP ACOX2 PAH NPM1 CDK5 GSTA2 MGST1 UQCRQ SIRT1 TACR1 SERP1 NDUFS8 MRPS25 CYP2C9 AS3MT BACE1 GCLM IL17A CS UCN2

Column: DataSheet1.xlsx-Supplementary_Table_S2-Supplementary_Table_S2_199_differentially_expressed_oxidative_stress_genes_in_TCGA_database
Caption: Click here for additional data file
Genes (199): NOX4 BMP2 FKBP4 AOC3 TRPV1 FGF2 PLA2G4A HBG2 ACADL CYP2D6 HSPA5 PDE5A RAD51 ATF3 GAPDH NOS1 CBS HMOX1 SPP1 GPX2 HSPD1 PRKCG TERT CDKN3 ALDH2 SESN1 GPT CYP2E1 PLAT ACHE P4HB EME2 CP GAL CASQ2 FOS GCLM PRDX4 PAH PPARG OLR1 ZFP36 ALB BCHE CACNA1S PKP2 NOL3 GJA1 PRKG1 BRCA1 PLAU LDHA ADRB1 PCNA CPT1B CDKN2A EDN1 CHEK1 NQO1 H2AX MYLK PECAM1 OXT MMP1 XDH PARP1 PTGIS VIM TXNRD1 SELP S100B EIF2AK1 ARG2 CNR1 TPD52 ALOX5 ACE TIMP1 MYH7 IGF2BP1 AGT KCNE1 EGR1 MSRB1 PPIF DUSP1 HYOU1 GRIN1 CYC1 SFXN4 IFNG PPP1R15A FMO1 PDLIM4 MRPL3 IL17A SLC2A1 MMP9 TSFM VIP AHSP MB G6PD FMO2 LPO LTF TRPA1 HBB CYP1A2 TLR4 TH NCF1 ALPP BDNF MMP3 AGTR1 IL6 MSR1 HBA1 MIF NUDT1 F5 CAV3 KCNJ5 SLC4A1 SCN4B VARS1 MANF TF CFTR NCF2 EPO PDIA2 ATP1A3 AOX1 MRPL12 F2 EPRS1 F8 TARS2 DSP CYP27A1 CD36 SGK1 TPO PRKAA2 MSRB3 PON1 SNCA LRRK2 PC CAV1 EGF CAT ADRB2 GCLC NDUFS6 ABCB1 ERO1A FANCD2 CCL2 VWF CYGB JUNB CRYAB GSR GDF15 CYP19A1 GPX3 SCN4A BRCA2 CYP24A1 CYP1A1 SCN5A IL13 UCN SELE HSP90B1 MGST1 RCAN1 CRHR1 KLF2 TRAF2 MAP2K6 CYBB SLC6A4 CPOX ALOX15 THBD NOX1 CAMK2A TRPM2 NOSTRIN KCNE2 UCN2 AGER MAOB E2F1 SRXN1

Column: DataSheet1.xlsx-Supplementary_Table_S3-Supplementary_Table_S3_The_reslut_of_Pearson_s_correlation_analysis
Caption: Click here for additional data file
Genes (604): TJP1 AKT1 ASL SELENON BLVRB SMAD4 TRAF2 DYNLL1 MIPEP CCL4 FANCD2 PARP1 TGFB2 FMO4 MSRB2 C1QBP JUNB DNMT1 AKR1C3 VHL PPARG ACOX1 ACTB GPX2 ZFP36 FMO2 VIM PAH TG UCP3 FAM120A CYCS MT-ND1 CYBB FAS PRODH MT-CYB ETFA GSTM2 EME2 AARS2 GSTM3 CASP1 CYGB NDUFV2 GSTA1 ETFDH SIRT2 E2F1 ERCC8 NDUFS8 CARS2 SNCA BRCA1 MSRB1 GPX7 PDIA2 KCNH2 RCAN1 DUSP1 AGTR1 CD69 SFXN4 CAMK2A ELN EPHX1 PPARGC1A CCL5 FGF2 KCNJ5 DNM1L MRPS2 COX4I1 OSGIN2 SOD2 RB1 PNKP HERPUD1 EP300 TXN IL10 GSS CASP2 LRRK2 HSD17B10 CDKN2A SESN1 NFE2L2 BAX SMAD3 GTPBP3 NCF2 CLU PPIF PTGS1 DUOX2 CYP1B1 CAMK2G MRPL12 MYC SQSTM1 EGF EARS2 RPS27A MRPL3 NOX1 PGD HDAC2 ARG2 NOL3 MLYCD CDK2 EPHX2 HSPA8 ATF2 ALB ODC1 FTO COX5A GFM1 ALDH3A2 HSF1 EIF2AK4 MMP1 TXNRD2 PIK3CA PRKCA C9orf72 REN GCH1 FKBP5 RPS6KA4 RPS6KA5 SLC2A1 ADM GCLC NDUFC2 HSPA1B SLC1A3 MT-ND2 GLRX PXN GSR GGT1 HRAS NPY EPRS1 OXSR1 CPOX CHKA PRDX3 PLAU GCLM ALOX12 PRKAB1 IL18 ACHE MT-ATP6 TF PPARA MAPK8 ADPRS GSTA2 EIF4G1 BCKDHB MRPS25 FOXO3 SP1 KCNJ2 NFKB1 CYP2A6 HSPA1A ALDH3A1 SIRT3 LDHA CD36 CTNNB1 MAP2K2 STUB1 NDUFS4 SUOX MAP2K4 CAV1 BAD CCL3 ANXA5 CYP2B6 DDAH1 APOE NOTCH1 STK4 SELE CD40 PDLIM4 MAPK10 OSER1 CASP7 NCF1 ATP1A3 RYR1 ADRB2 PTEN EIF2AK1 CRHR2 ICAM1 ELAVL1 NDUFS7 NR3C2 TLR4 HSPD1 MAPK1 GHRL MRPS16 ATF6 PTK2B EIF2B5 TACR1 POLG AGRN ITGB1 AKR1C1 POLR1C SDHB NTHL1 DSP ERO1A CUL3 CYP3A5 NGB MTHFR PARG TTN MAP3K5 TRPM2 HMOX1 HADH SOD1 AOX1 ZFAND1 H2AX PNPT1 PTPN11 CASQ2 PDHA1 F5 EPX MRPS14 ALPP XDH CYP2E1 EGFR MT-ND4 EEF1A1 CRH REST TP53INP1 GLA FDXR JAK2 CRYAB BMP6 PRKCZ PRKCB NOD2 LEP SYK QRICH1 F8 LOX VWF TAC1 IFNG PLCG2 IRS1 MT-CO2 VEGFA CDKN3 ITPR1 SGCB MYLK SERP1 NDUFA9 AKR1A1 MMP2 S100A9 CASP9 MTR MIF NDUFS6 ACADL PLA2G6 FMO3 JUN HMGB1 KCNQ1 GADD45A TARS2 PCNA ADCYAP1 ACADVL COA8 MRPS23 BCL2L11 GPX1 CYP17A1 PRDX5 TXNIP KCNMA1 KLF2 IL1B GSTZ1 HSP90B1 GATC EIF2S1 PTK2 RORA CAPN3 EDNRA CD44 CYP2C9 PARK7 FASLG SST MSRB3 ALOX5 LYRM4 UCN2 SDHAF1 PPP3CA TXNRD1 ERN1 PRKD2 IGF2BP1 CPT1A APOH RAC2 CLEC4A BRCA2 NDUFS3 GLUD1 STAT1 ALOX15 ADCY5 NLRP3 NDUFB9 SIRT1 CALM1 TGFB1 SLC25A4 G3BP1 SDHD BDNF CREBBP AGT BDKRB2 NOS1AP LTF MAP2K7 UCN ESR1 STIP1 EIF2AK3 GLO1 ACAD9 SCN4B CYP11A1 MDM2 CREB1 MAPK14 IL1RN CYP2J2 STK24 IDO1 GSK3B MDH2 HTR2A PRDX2 TNF FOS NOS1 ATF3 CXCR4 GRIN1 ELANE SLC6A4 SNTA1 NR2C2 SETD2 PRDX4 MT-CO1 GATB CYB5R3 AGER DMD ITGAM TRMT10C KRIT1 EIF2AK2 CSF1 HTRA2 NFKBIA FOXO1 SLC22A5 MICOS13 MAPK8IP1 SGK1 SERPINE1 OXR1 RELA IL1A TNFRSF1B MT-ND5 ADH7 FMO1 CASP8 NDUFS1 PPOX STK25 TRPV4 SPR TARDBP UQCRQ NDUFA6 DDX3X TNFSF10 PRKG1 DRD2 MUTYH F2 CALM2 GSTP1 MT-CO3 VARS2 TPD52 ACP1 ABCA1 GFER CCL11 MUC1 THBD TIMM22 MAOB BCL2 GCDH BACE1 HP NR3C1 GPT APOB CACNA1C CDK5 CRP FTL ECHS1 P4HB IGF1R ANK2 SNAP25 UBE3A PRKAA2 HIF1A MRPS22 DUSP19 MRPS7 MT-ND3 NPPB RHOA MAPK12 NUDT1 ALKBH1 CYBA GSTM1 CYP27A1 MTO1 HTT SIGMAR1 NRF1 TPH1 MAP3K7 PECAM1 TIA1 KCNE2 APEX1 HRH2 ATF4 PLA2G2A GLRX2 CALR PRDX1 NOS3 OGDH PLA2G7 FN1 S100B CTSB CTSD HSP90AA1 GAL FASTKD2 YARS2 APOA1 PRKCG PTGS2 PRKAA1 TREM2 NOSIP RAC1 SLC8A1 HSD17B4 OLR1 PIK3R1 SCN4A SRXN1 AKAP9 TXN2 CASP4 MSR1 SHC1 CYC1 ATR IL4 PTS KNG1 PDE5A CYP2C8 EIF4E KCNE1 MTRR BCHE CHUK CPT1B G6PD CCL2 MRPS34 OXTR ERCC6 PTGIS SELP RAF1 NPM1 MAOA GSTO1 MB MTOR MRPS28 PTCD3 FKBP4 GAPDH ATM EGR1 SLC18A3 MGST1 TSPO FMR1 IGF1 ATP5F1E LIAS SPP1 RYR2 MRPL44 GPX3 PPP1R15A MAP2K6 ACE NPPA CYP2D6 XRCC1 LBR TRPA1 SDHA PKP2 MAPT C2orf69 DDAH2 IKBKB SDHC IKBKG TSFM VIP RAD51 NQO1 DBH MICB NOX4 CALCA KRAS FAAH ABCC1 CAT FLT1 PRDX6 ALDH1A1 ARG1 CHEK1 NDUFV1 NEIL1 RARA AOC3 OSGIN1 VCAM1 TLR2 PPIA PIK3CG THBS1
